Paper: PMC7245608
Source: Rummagene, which extracts columns of genes from supplementary tables. Genes are given as human symbols even where the study used another organism, and not in the table's order.

Column: mv-v26-378.nxml--Gene
Caption: 82 PDVs and 18 PDVs in the patients with POAG and the controls, respectively (**Table 2**)  The potentially disease-causing variants (PDVs) in POAG as compared with controlABCA1ABOAFAP1APOEASB10ATXN2CDKN2BCYP1B1EFEMP1FNDC3BFOXC1GAS7LOXL1MYOCOPTNPAK7PAX6PITX2TMCO1TXNRD2WDR36
Genes (21): ABCA1, ABO, AFAP1, APOE, ASB10, ATXN2, CDKN2B, CYP1B1, EFEMP1, FNDC3B, FOXC1, GAS7, LOXL1, MYOC, OPTN, PAK5, PAX6, PITX2, TMCO1, TXNRD2, WDR36
